Gene lists read by software from the paper's tables and supplementary files (Rummagene). Names were converted to human gene symbols, whatever the organism studied; row order is not kept.

Genes (6): NOVA2, C3, C4A, C2, F2, F3
Column: v1.xml-Table_6-Unnamed_0

Paper: PMC13803035
